Paper: PMC5494062
Source: Rummagene, which extracts columns of genes from supplementary tables. Genes are given as human symbols even where the study used another organism, and not in the table's order.

Column: OMCL2017-1351945.nxml--Gene
Caption: For gene expression of HSP70, HSP90, HSF1, HSF3, SOD, and CAT, specific primers (**Table 2**)  Sequence of forward and reverse primers used in real-time PCRβ-ActinGAPDHHSP70HSF1HSF3HSP90SODCAT
Genes (5): GAPDH HSF1 SOD1 CAT HSPA1A
